Paper: PMC9713251
Gene lists read by software from the paper's tables and supplementary files (Rummagene). Names were converted to human gene symbols, whatever the organism studied; row order is not kept.

Column: fonc-12-1004324.pdf-9-immune_cell; fonc-12-1004324.nxml--immune_cell
Caption: MCM8, and MCM9 expression were related to the poor prognosis of glioma patients ( **Table 2**)  The Cox proportional hazard model of the MCMs family and six tumor-infiltrating immune cells in gliomaB-cellCD8_TcellCD4_TcellMacrophageNeutrophilDendriticMCM2MCM3MCM4MCM5MCM6MCM7MCM8MCM9MCM10
Genes (9): MCM6, MCM10, MCM7, MCM3, MCM5, MCM2, MCM4, MCM9, MCM8
